Paper: PMC8650062 (part 1 of 2)
Source: Rummagene, which extracts columns of genes from supplementary tables. Genes are given as human symbols even where the study used another organism, and not in the table's order.

Column: Table_1.XLSX-Suppl_table_2-Unnamed_2
Caption: and WT (n = 5) animals as used for proteomics experiments (Supplementary Tables 10, **11**)  Transcriptome analysis of MIDY vs. WT pig subcutaneous adipose tissue  Click here for additional data file
Genes (1513): OPA1 MESD PLCD1 MIEN1 APRT FERMT2 SPTAN1 ERGIC1 KYAT3 NAPA MDH1 USO1 ETFB CLTB RPL9 FLNA TUFM PNPLA2 ABLIM1 HSP90AB1 RPLP0 PPP1R7 PLP2 TAGLN2 CFL2 VPS26A GMPR2 F2 NDUFC2 MYH14 PTMA CPB2 PPP1CA RENBP CNN3 CNN1 RPS11 SERPINA1 ITIH4 ACTR2 RPL11 CA5B ELAVL1 GMPPB RBPMS SAT2 CYBRD1 MACROH2A1 OXSR1 LOXL2 CRAT DCTN1 PSMB2 COL6A6 PRDX6 DHRS1 PSMD12 MRI1 PTPA ACE ATL2 VIM SNCG JAK1 YWHAE EML2 PXDN RPL6 SNX6 ATP6V1F DECR1 LXN HSPA8 ACP1 SDCBP PRKAR2A SMYD5 ARF4 RPS27A NDRG2 SH3BGRL3 NUMA1 PHGDH ABHD14B CHMP4B ESYT1 EHD1 PKM EFTUD2 UBE2N MAL2 AFG3L2 CCT7 DPM1 NAP1L1 C1QBP EFHD2 NDRG1 ALDOC ARCN1 NUDT9 RER1 SERPINC1 SLC2A4 MARCKS OLFML3 RPL7A SNRPD3 RTN4 DYSF SEPTIN10 AFM DDO CCT8 GPX1 FKBP4 PAICS IDH3A ECHDC2 PDCD5 NAXD ATP1B1 FKBP1A DHRS4 TMEM120A PSMD7 PRPS2 NDUFB9 EIF6 VTN TSG101 ITIH2 GOT1 EEF1D VWA1 NUDT5 S100B STBD1 HSD17B12 CISD2 NPTN NHERF2 THOP1 AHCY PSMD11 IPO7 FIS1 EIF3K PSMD9 BGN FGG PFKM ECHDC3 NUCB2 PSMB3 TPPP3 CD14 SHMT2 SAR1A CORO1C PZP PSME2 FABP4 SERPINA7 SFXN1 SKP1 SYNCRIP SKIC8 PRAF2 DNAH5 SEC13 ALDH7A1 NPEPL1 PSME1 S100A13 CAVIN3 RRBP1 PGM5 ETFDH DBT UBE2I APOC3 SCCPDH VBP1 GBE1 PODN LPL NUTF2 APOA2 SELENBP1 NAPG KCTD12 TRAPPC3 CRK KIF5B RANBP1 RPL26L1 CNDP2 LDHA PFDN1 TPT1 ADRM1 ELOB C8A GLIPR2 GNAI3 CSTB BIN1 PLPBP TKFC HADH PTGIS PLS3 INPP1 NARS1 STAT1 ASPA GUK1 ALDH9A1 PSMC6 ITGA1 CDK5RAP3 HNRNPD GLG1 AZGP1 PI4KA RAB5A UBE2K USP14 DDOST MMUT GFUS ATP1A1 ERH SRP68 ECM1 PLIN1 COPS6 DIAPH1 LMNB1 A2M HADHA C3 VDAC1 FAAH VWF EPB41L2 COPG1 RHOG RAB7A D2HGDH RRAS2 TGM2 TFG SFXN3 PLG PEX19 ALDOA NIBAN1 PSMD6 HSP90AA1 PPL PTGR1 RPL5 SACM1L S100A16 HSPA9 EPHX1 NAALAD2 DCN DDX19A SHMT1 RPL4 SIRT2 SORBS1 TF TGFB1I1 AGPAT1 FMOD LANCL2 HSP90B1 RNH1 C1S PFKL MPC2 PRDX3 ANPEP LRRC47 PGM3 LYPLA1 SNAP23 NDUFV2 LAMB2 LAMA5 NME1 LGMN UCHL1 P4HA1 HNRNPA3 FBLN1 PNP ADI1 PRPSAP2 DHX9 IMPA1 PSPH PIR LCP1 ADD3 GATD3 CCT3 TTR DNM2 MDH2 RAC1 ATP6V1A DCPS SRI HIBCH TMEM33 PDIA4 ARPC5 TUBB PGM2 GALM HSD17B4 ALDH16A1 ARL3 LAMTOR1 DCTN4 GLUD1 MAP1B CNP RSU1 FSTL1 RAB14 NIBAN2 SERPINA6 PON1 AGRN CCDC22 GUSB MAPK1 CALU PRPS1 DDB1 SLC25A11 PFDN5 SPCS3 STAT3 UBE2M PGAM1 COX6B1 GLOD4 CYSTM1 RTCB PRDX1 AK3 NDUFS3 SYNM C1QC CYFIP1 SF3B3 MRC1 EEF1G MCCC1 TMED7 ACTL6A MAPRE2 MMRN2 TUBB4B CD81 VAT1 ITGA7 TMEM205 SPARC LAMP1 ATP5PO YWHAB RAB1B RDH11 SPR AP2M1 AKR1B1 AARS1 PRXL2A SLC25A4 PSMC2 H6PD PGK1 SPTA1 APOH AKR1A1 CA2 ACSL1 F13A1 EHBP1 USP9X PDIA6 CLIC2 TMED10 DYNLL2 RBKS CTNND1 RPL14 SULT1A3 MYADM HNRNPA2B1 HNRNPA1 IDH2 PTER TAGLN PMM2 PITPNB ACY1 CAV1 RYR1 UFL1 OSBP CACYBP PACSIN2 ARL8A NDUFB4 PRELP PSMB6 FXR1 TLN2 C1QB SLC4A1 EIF4G1 PDLIM7 ADD1 ROCK2 ESD ERO1A UNC45A YWHAZ VPS29 UGDH PCBP1 MYL6 ALDH1A2 SCP2 PDIA3 ASAH1 KNG1 TRA2B PDCD6 BST1 STOML2 SUGT1 CLTC ACAA2 BCKDHB ITGB1 RHOA ATP5ME SERPINF2 CAVIN2 PPIB GPC6 DYNC1H1 SMTN HDHD2 SLC16A1 MAN2B1 PCBP2 RPS7 AIFM2 TXNDC17 PRDX5 ASPN ARPC2 SMS IKBIP GLUL RPS18 PDHA1 GNG11 UQCRB RAB6A AEBP1 VARS1 COMT RAB21 PTBP1 RPLP2 PRKAR2B SNX5 AKR7A2 EIF3J DNAJB1 GARS1 BASP1 WARS1 S100A6 MATR3 MAPRE1 PSMA5 GNB1 TRIM25 HSPG2 VCAN DERL1 MRC2 HNRNPC NUDC COL4A1 CUTA OTUB1 GNAI1 CTNNB1 OSTF1 SEC31A HRG RPL15 TFAM NSF NAPRT A1BG RAB11B RPL18 DBN1 VDAC2 TOMM70 MAP2K2 PSMC3 KTN1 ARHGDIA ALDH2 CP ENOPH1 DYNLRB1 UBE2L3 PPP2R5A ALDH1A1 PDHX CAB39 SQOR APOB MYO1B GNG10 HSPA6 PRKG1 RPS10 ANXA11 ILK KPNA4 SOD1 LNPK CTSD AK1 GALK2 DAD1 LMNA SNRPD2 FABP5 BPHL RNPEP PTRH2 ITIH5 NAXE SEPTIN11 ANO6 DNAJA1 FLII S100A12 CALR MGAM MTPN ANXA4 CYGB VTA1 SLC25A24 PYCR3 NXN CFH RAB5B CRIP2 ATP5F1C HK2 ORM1 ERP44 CMPK1 COX4I1 GORASP2 RPS8 HDGF NDUFS2 PPP2CB RPL10 PSMA4 PALM2AKAP2 CLIC5 ENOSF1 MAOA COPS3 RPIA TPM4 DPT PLIN3 ANK1 AUH TSN RPS3A C4A GGT5 EPHX2 SNX12 HK1 ATP5F1D ATIC RPS13 ECI1 ITGAV LRP1 MANF G6PD CORO1B TLN1 ARHGDIB GRB2 MTCH2 ST13 ACSS2 NAGK HSD17B14 SLC25A5 TBCA ME1 DPP7 CLEC3B PPIA EIF3F DYNC1LI2 FCN2 SDHC CKB CAMK2G VAPB ADIPOQ ILF3 DHDH NID1 SLC1A5 MAP4 DDX1 ALDH1A3 NDUFS5 ANP32A RPE COPS4 LONP1 TMBIM6 EIF2S1 CUL3 BCAM TALDO1 MGST3 DSTN MYOF RUVBL1 FOLR2 HSPB1 CD59 ANXA7 HNRNPM C8G NDUFA6 F12 COL6A3 LTA4H SUCLG1 RPL22 SLC25A3 GSR EHD2 PSMA6 AHNAK DNASE1L1 SGCD SF3B1 OLA1 ACOT6 LRG1 PDXK VCP FKBP11 PDLIM1 TXN PSMD4 DBNL TUBB6 C5 THNSL2 YWHAG DMD OGN C2 SRSF1 RPS6 HNRNPH1 CA1 NDUFA10 MSRA NIT2 NAP1L4 GSTO1 KRT19 PODXL ADH5 HSD11B1 ENO1 QDPR MGLL SAR1B RPS9 VDAC3 TPD52L2 ATP5MG FERMT3 HP1BP3 IST1 UGP2 PTGFRN PPP1CB MSN TUBA1B FBP2 GIMAP4 GNAI2 GNB2 SLC25A13 GET3 ETHE1 CD109 HARS1 SERBP1 ARL6IP5 ACSS3 ACO1 ALDH3A2 CRKL UQCRC2 DDX17 CCT5 SYPL1 CAPN2 TOR1AIP1 GNPNAT1 CTBP1 RHEB FTH1 SEPTIN7 USP5 TBCD RABEP1 TMEM109 CCT6A TPM1 CYB5B STT3A CAMK2D CSPG4 HINT2 HNRNPK DPYSL2 LRRC57 GNB4 SEPTIN2 RPL10A FARSA TKT RAB8A ALDH6A1 FKBP5 EPRS1 FSCN1 RPL18A CHP1 CSAD COX5A GRPEL1 RAD23B CORO1A AOX1 H1-5 RAB2A NANS GPC1 NUCB1 RPS26 SSB CCT4 DES SEC61A1 AKT2 ATP6V0D1 IMMT RPL17 ACO2 PDCD6IP SUCLG2 PON3 SORBS2 GDI2 ACACA GSTZ1 TTN PSAP PCMT1 BCAP31 TPI1 HAGH PCOLCE GPX3 TMED9 ANXA2 TTLL12 PECAM1 CTNNA1 ASRGL1 ALDH4A1 HSPB6 TMX1 RBP4 IDH3G C1QA IQGAP1 DLST COL1A2 TMSB4X ARF3 CD47 TPD52 KLKB1 PLSCR3 FGA HYI RBMX UGGT1 ACTB ACTN1 OAT GALK1 PPP2R1A CD276 PA2G4 ACAT1 COX6C PSMA7 APEH PSMC1 CPNE3 CYP4V2 EIF2S2 SNX2 RETSAT REEP5 CYC1 CD163 GNAS MST1 DARS1 RIDA GLO1 STK39 LPP GPD2 SLC25A6 UTRN LGALS1 COL4A2 COX5B ITGB4 FN1 ITGA6 PCBD1 POFUT1 RAB29 ARPC1B PSMD1 GYG2 COMMD9 MAT2B PEA15 PROC ILF2 HNRNPL PALM HNRNPAB NEK9 HPRT1 COL1A1 RPL27 SERPINB1 CARHSP1 XPNPEP1 GLRX3 HSPA12B ATP6V1C1 CNPY2 RPS20 HNRNPH3 PICALM RAB5C CAPZB RPL27A ACAA1 EIF5 PSMB1 OGDH UFM1 LMAN2 APOE CYB5A BLVRB IDH3B CLIC1 SRSF6 NDUFA13 PLXDC2 PGRMC1 LSS TBCE ARMC10 PSMA2 PHB2 DLD EPB41 GPT DAZAP1 COPA SCARB2 ATG7 AHSG PSMD3 RPRD1B PGM1 CSNK2A1 CTTN RPN2 ACADVL CAPG COTL1 OXCT1 HIP1 DYNC1I2 COPZ2 AKAP12 SEC23A SUN2 ACOT9 GOT2 COL18A1 APEX1 XPO1 SNRPN SETD7 PFN2 RPL13 WDR1 FGB LAMB1 LZIC ABHD5 EZR NIPSNAP2 AP1B1 SEPTIN8 RAP2B COL12A1 UAP1 ARHGAP1 CD93 EHD4 DNAJA2 TMX3 THY1 GPS1 SPTB TMEM43 LRPAP1 IPO5 RDX PGLS NDUFV1 PSMD5 CFL1 APPL1 DPYSL3 UBQLN2 CAP1 KPNB1 ANXA1 CKAP4 CSE1L LETM1 MFAP4 RACK1 SDHB BANF1 DEK TCP1 CA3 TPP1 EEF2 RCN1 RUVBL2 ANXA6 RPS25 GC SND1 GFPT1 RARS1 FHL1 CDH5 PIP4K2A ANXA8 APMAP AGT COL14A1 SCRN3 PRKAR1A EIF3A ACAT2 CFB PLIN4 HEBP1 SNRPD1 MCAM F11R UBA5 PAPLN FARSB CAND1 PALLD ACSF2 PEPD GBP1 RPL38 GPX4 FAM114A1 SFPQ CD36 NDUFB10 ACADSB CD5L CAV2 RPLP1 JCHAIN CALM2 NDUFA5 CDV3 GSTK1 TNXB ALAD RPS2 SARS1 PSMC4 DNPEP CSRP1 MAPK3 CCT2 AIP MT-ATP8 HIBADH PSMD8 RPL13A LAMC1 PALMD ALOX15 NDUFV3 GLRX VAPA HSD17B10 HDAC10 CDH13 PBXIP1 PSMA1 POSTN AHNAK2 KHSRP TST HYOU1 ATOX1 PLEC PTPN11 PRDX4 HSPA12A CAPNS1 PREP AK2 ACADL AACS VKORC1L1 SERPINF1 RAB10 NHLRC2 SYNGR2 C9 NPM1 PI16 FLOT1 PSAT1 L3HYPDH RPS14 LAMTOR3 CTSC SNX3 FKBP8 ATP5PD MYLK HINT1 PARK7 MLEC SLC44A2 CALD1 CAPN1 AMBP PPP1R1B RCN2 RPN1 SNTB2 YKT6 MYH10 ACTN4 SERPING1 ACADM CACNA2D1 RAB18 TXNL1 C8B GANAB RTN3 CRYL1 ACADS MYO1C CMBL ERLIN2 MAT2A TOM1 IGFBP6 HSPE1 GMDS DPM3 COMMD3 RAP1A SORD STMN1 SRSF7 ALDH1L2 COL6A2 EIF4A2 FDPS CAPZA2 RNF114 ASL ISOC1 SGCB TRARG1 RNASE4 P4HB RPL35 CTSB CPT2 AP2A1 KLC1 SERPINH1 NPEPPS NUCLEOLIN VPS35 TGFBI HNRNPR ERP29 PPA1 OLFML1 F9 BPNT1 CCDC69 PYGL GMFB VAMP3 TMOD3 SLC25A1 ARPC3 CAT LMNB2 COPB2 PSMD14 ABI3BP VCL TINAGL1 GSS MVP AKR1C4 MYDGF APOA1 TECR DUSP3 RPS19 STT3B PPM1F EMILIN1 ECHS1 SUCLA2 PAFAH1B1 STRAP PPID HSPA4 SSBP1 GAPDH QARS1 STOM FUCA2 TUBA4A GPD1L CD58 CAVIN1 CNPY4 RPL31 SSR1 CST3 RPS17 FKBP2 SDHA YWHAH MYH11 CLU SLC25A10 UBE2V1 LGALS3 AIFM1 RPL30 ECH1 BZW1 HNMT OPTN CFI PFKP PPCS CDS2 NDUFS1 ANXA5 RPS12 CRYZ HEBP2 CAST AP2B1 FBP1 PEBP1 RTRAF ARPC1A ATL3 TJP1 AK4 ITIH1 ATP6V1B2 NQO1 ENPP1 ARPC4 ATP5PF SBDS ECHDC1 LAMA4 STIP1 PRKCSH QSOX1 CMTM6 SET ATP5F1B EIF2S3 CD44 RPL23A PSMD13 FASN RPL12 MYL9 BSG HBB TOLLIP EIF3L PC HP RBBP4 HDLBP SEPTIN9 DLAT FCGRT ASPH DAG1 RPSA CDC42 PDLIM5 TWF2 TPM3 GDI1 CA4 GYS1 UMPS PRKACA LRRN4CL SH3GLB2 HSPD1 THRSP CAPZA1 PGD PROS1 TNS1 PSMD2 LDHB TMEM245 PCCB HADHB RAN PARVA PABPC1 RPS23 SH3BGRL PSMA3 RPL24 DIABLO GNAQ RPS5 RPL3 ATP6V1G1 CD46 GPD1 S100A1 COL15A1 ACTA2 S100A10 CRLF3 MECP2 BCAT2 NNT EFEMP1 ERBIN EMD PAFAH1B3 RBM14 CLIC4 ATP5F1A VASP PITHD1 LHPP RCN3 SRPRB SPTBN1 NPR1 TNPO1 ATP5PB STAT5B CLTA YBX1 XPO5 ACOX1 BDH2 HNRNPF AIMP1 ISOC2 SERPIND1 TWF1 HLCS DCTN2 KANK2 IDH1 CES1 FKBP3 LAMP2 CZIB MYH9 H1-2 ATP2B4 ACLY UQCRC1 FNTA RPS27L PRDX2 SSR4 HSPA2 PON2 ADK EEF1A1 GRHPR RPS3 MTHFD1 RALA C4BPA PPP2R2A NDUFS6 PSMC5 EIF5A RGCC DBI SCAMP2 TMPO RRAGD RPL7 POR MCCC2 ALB CS UBA1 FBN1 DDX3X RPL19 LAP3 NME2 FLNC APOA4 NID2 FLNB LRRC59 TTC38 CBR3 PAK2 EIF3E ADHFE1 SOD3 LIN7C ETFA SNTB1 C7 MRAS VPS4B PHB1 SDR16C5 HPX NDUFAB1 AP2A2 EEF1B2 PDHB SCFD1 ATP2A2 APOF TRIP10 ALDH1L1 FETUB TXNDC5 GNA13 SNX1 KPNA3 DHRS7 DCXR PCCA PYGM EIF4A1 PSMB5 PCYOX1 PGRMC2 RRAS HSDL2 SH3GLB1 TARDBP NQO2 LIMS1 TXNRD1 PLVAP MTAP IVD FBLN5 HMGB2 CRYAB SF1 PURA ACTR1A ERAP1 MGST1 BLMH LIPE HNRNPUL2 LANCL1 SERPINB9 ADIRF LNPEP HRAS MFAP5 KRT8 CRYM ATP5MF HSPA5 HMGB1 ESYT2 FH DDAH2 RPS16 FLOT2 SOD2 KARS1 CDC37 CANX COPS2 FABP3 ACTR3 CYP20A1 DDX39B COPB1 PRPF19 NDUFA9 NDUFA2 ARL1 NFIB NSFL1C FAH FBLN2 YWHAQ ZYX PAFAH1B2 JUP NDUFA8 PARP1 RPS4X

Column: Table_1.XLSX-Suppl_table_3-Unnamed_2
Caption: and WT (n = 5) animals as used for proteomics experiments (Supplementary Tables 10, **11**)  Transcriptome analysis of MIDY vs. WT pig subcutaneous adipose tissue  Click here for additional data file
Genes (1546): GALK1 CAPZB LAMA5 PSMA7 ACAA1 SLC25A3 NDUFS5 MYOF GARS1 RPS19 ACTR1A TPM4 CPNE3 RPS23 VAT1 BASP1 PDHB SUCLG1 ACADVL FH C1QBP L3HYPDH COL1A1 NHLRC2 PHB2 AKR7A2 PLIN3 FSTL1 UBE2M RPL12 PDK1 PSMA3 CORO1A PRDX4 RTCB RBP4 RCN2 CD109 AP1G1 LDHB PRXL2A PSMD3 C7 LNPEP SYNM PRKAR1A FARSB CNN1 BGN GBP1 LAMB1 HSPB6 PGM1 PLIN4 AK1 CLTA FN1 TMPO HNRNPA2B1 NUP93 RPS25 NPEPL1 EEF1A1 FMOD ARHGAP1 DCTN1 MVP LTA4H EPB41 CNRIP1 RPS20 APOB AARS1 ARCN1 ERGIC1 NEK9 MAT2A OGDH VAPB CUTA PITPNB LANCL1 ETHE1 CTNNA1 AHSG TOLLIP SERPING1 DCN ITIH1 EEF1D PSMD14 RPS3A MYH10 TKT PTRH2 DPM1 ADD3 GMPPB RPS10 RAP2B GPC1 MYADM TXNRD1 DNAJA2 PXDN RPL10 RPS7 TMEM33 JCHAIN SNX1 PRDX5 DERL1 CAPNS1 EHD1 BCAP31 S100A11 XPO1 MTHFD1 VARS1 A1BG SF3B3 OLFML3 APMAP SLC25A10 IST1 CACYBP PAFAH1B2 PLCD1 P4HB COL18A1 PALMD TFG POR APEH LRRC57 COMMD3 NDUFV2 CAVIN1 GLRX3 SERPINA6 PTMA WARS1 PSMD12 SFXN1 DHRS7 STK39 SPTAN1 ARPC1A LRPPRC HNRNPL PIP4K2A USP14 HADHB PRPF19 CDK5RAP3 SOD2 EIF3H RPL30 COQ9 ESYT2 CD58 PRKG1 SEPTIN7 RPN1 PLS3 FBP1 RPL17 PGRMC1 F2 HSP90B1 SNRPN TAGLN2 ERO1A GRB2 C1QB ALDH6A1 RACK1 DHDH HNRNPR H1-5 EEF2 TIMM50 RPS27A LGALS1 CAMK2G HSPE1 CDC42 NUMA1 PTGR3 LCP1 NRP1 TLN2 FBLN2 SYPL1 ALDH4A1 TMED7 PI16 SNX2 COPG1 COX4I1 ASL MTCH2 SCAMP2 VCP LGMN EFEMP1 MAN2B1 RPS26 NAP1L4 TBCE SOD1 SARS1 SMYD5 LMNB2 KLC1 HSPA2 RUVBL2 ABHD10 YWHAZ CA1 APEX1 HEBP1 KPNA3 LAMB2 EEF1E1 IQGAP2 NAPA CLINT1 CUL3 ANXA5 TMED9 DAZAP1 STT3A FKBP1A EML2 F11R NIT2 SRSF7 RIDA UAP1L1 PPM1F CCDC69 GSS LMNB1 MCCC2 TPP1 IARS2 NDUFA6 SETD7 G6PD ME1 YWHAE COL12A1 H6PD PEPD TUBB LRRC59 EIF3J DENND10 CYP4V2 EIF5A CAVIN2 ATP5F1D ACE2 RPL27 ACADSB GMFB ALDH1L1 FGA SNRPD3 ATL3 ASRGL1 CD14 CTSB NDUFV3 PLEKHO2 SACM1L MTAP SLC25A5 RNPEP SCP2 CORO1C OLFML1 NPLOC4 FOLR2 CFL2 NAALAD2 UCHL1 HK1 VCL ALDH9A1 ATP2A2 DECR1 FLOT2 SEC13 UFM1 GYS1 TRARG1 COQ8A PSMB6 CD46 C4A RAB1B CA5B SH3BGRL3 DDB1 PFDN2 OTUB1 YBX1 CAV1 NDUFS4 LIN7C MAPK1 EIF3F GNAI1 PPP1R1B CAP1 ISOC2 SLC25A22 OXCT1 RPL26L1 ALB NDUFB4 DPYSL3 ITIH4 NDRG2 HIP1 ACSL1 ENOPH1 ATP6V1G1 A2M KLKB1 MAT2B RAB6A TMEM43 CACNA2D1 ATP6V1F ETF1 SEC61A1 FLII HSDL2 MRAS MSN AGT ARHGDIB OLA1 EPHX2 PSMD6 COL6A2 FHL1 EHD4 ARPC2 PRELP SNX17 RAB2A SLC25A20 RPS6 FSCN1 UGDH UEVLD CSRP1 PNPLA2 EIF5 ANP32A RDH5 GLUD1 TPM2 COX6C FCN2 CYBRD1 ARL3 PALM RPLP2 INPP1 SULT1A3 PSAP CALU VKORC1L1 TRIM25 SDR16C5 RPL35 ANXA11 NQO1 NDUFS2 LPCAT3 ADIRF YWHAQ EIF4A2 HYOU1 NDUFA10 CCT4 MAP2K2 MYL9 ACY1 APPL1 NDUFA9 ANXA7 TUFM RPL18A MTX2 LZIC PCCA ACO2 SFPQ MAL2 PSMB3 CTTN CNN3 PTK2 BPNT1 PTER APOA4 SEC31A GLO1 GLUL OAT RPS3 ATOX1 RENBP BIN1 LYPLA1 DPP7 CFB AP2B1 RAB8A ECHDC1 HINT1 FABP5 CREG1 NDUFA2 RPL5 HINT2 DNAJB4 GPX4 DYNLL2 MACROH2A1 WRN CDC37 DHRS4 GYG1 SPCS3 PPID VPS29 QDPR CALD1 CPB2 TUBB4B VIM ITIH5 RYR1 GPX3 PSMC6 CDS2 RETSAT NNT THOP1 MPC2 SEC23A MAOA DPYSL2 CAND1 SERPINA1 HSPB1 ACP1 BZW1 PAPLN CYB5A AP2M1 BPHL F9 DDAH2 PON2 UBQLN2 PSMA1 LAMP1 DNPEP SPTBN1 RRAS SLC25A13 SDHA SH3GLB1 SCRN3 PRDX1 CTNND1 RALA SNTB1 CD5L SNTB2 NUCB1 SNRPA S100A13 RTCA PSMD11 GPS1 ARPC1B CAT ACSS3 ATP6V1C1 COL1A2 PRPS1 PURA PGLS RAN CA4 NDUFA13 IAH1 ACAT2 GAPDH DNAJB2 C1S ANXA2 ST13 ACACA CHCHD3 ARHGDIA AKR1A1 PRPSAP2 ABI3BP ATL2 ARL6IP5 ATP5MG RAB18 CKB HNRNPH1 CALR RBBP4 COL15A1 TBCA ACSF2 HSPH1 ISOC1 TSN ASPH LGALS3 RAC1 SLC44A2 PSMA2 AP1B1 LPP PTPA RHOG ERP44 GANAB NDUFB9 ATG7 ATP5PD ALAD ACTR3 CA2 AKR1B1 FARSA ACTR2 FKBP2 SORBS1 C9 CNPY4 FABP4 RPL22 GFUS VWF SAR1A SRI UBE2N RRAS2 SERPINB1 PODN HSD17B8 NIBAN1 ANPEP NPTN ESD CAMK2D FAH RPL7A PRDX3 ATP2B4 PYGL HACL2 OXSR1 C3 PGAM1 HADH POSTN ACTB DDX19A GHITM NUDT9 PDHX LHPP HP1BP3 SNX5 RPN2 CAV2 WDR1 RPL19 C4BPA FLNC HDAC10 ARL6IP1 ADI1 ECHDC2 TGFBI CCT3 DLAT VPS35 SORBS2 BCKDHB HADHA ECI1 CRLF3 EHD2 TTN FBLN5 RPL9 RPS18 ACSS2 PSMA4 RPS13 GMPR2 STAT5B THNSL2 TXN SUCLG2 HDHD2 RAB10 RAD23B PAK2 S100A6 PSMD7 SLC25A24 PGRMC2 CYC1 RABEP1 STBD1 TPD52 PCBD2 GPC6 NME2 TXNIP PDLIM1 HSPA12B SUGT1 HSPA12A LIMS1 GNPDA1 GSR CZIB ERH S100B SGTA ECM1 SUCLA2 LXN RPL27A SGCD TMSB4X STIP1 PPCS ESYT1 DBT PAICS YWHAG KCTD12 MRI1 HSPBP1 SERPINF2 SCFD1 VDAC3 SEC63 MAP4 ATIC PSMD1 NUCLEOLIN AHCY KNG1 GABARAP TTR AP2A2 LMAN2 PSME2 APOE NME1 ACTL6A PGK1 DBNL PRPS2 TARDBP C1QA NUTF2 THBS4 SLC1A5 ALDH2 ATP6V1A CLIC1 PPP2R1A VTN TAGLN THY1 KPNB1 OPTN RAB29 UAP1 NAGK ENTPD1 CANX PGM2 OGN PFKL UBE2I XPNPEP1 GNG11 API5 LPL YWHAB CTSD KGD4 DIAPH1 MESD PTPN11 NDUFS6 DLD CD163 HSD17B12 CYP20A1 GNA13 MCCC1 DNM1L CD81 LONP1 TCP1 PEA15 PEBP1 LRRN4CL EPB41L3 PPP1CB SELENOF C8G HSD17B14 FBN1 RBPMS EEF1G RAB5B QARS1 TGFB1I1 RNH1 CS PGD CTNNB1 OPA1 EZR SERBP1 FASN ABHD5 RSU1 FLNA AEBP1 ATP5F1A HACD3 PPIB CCDC22 GALT PSMB4 FUCA2 PLG CMTM6 ACOX1 ANXA1 ELOB CLIC2 MLEC EHHADH NDUFC2 COL6A3 HYI ACAA2 ENOSF1 ATP5PB RPL13A KHSRP SCARB2 UQCRC2 ACTN4 BANF1 FGG H1-2 PRKCSH FAM114A1 MYBBP1A RAB14 RPS12 GET3 CAST PDIA4 YWHAH PCYOX1 RGCC GNG2 ASPA HAGH ASPN CD36 ARL8A S100A1 RPL15 PTGIS FKBP4 FABP3 PM20D1 BCAT2 DES AIMP1 PTGR1 LAMTOR1 GNB4 ETFDH APOA1 TUBA4A C1QC KRT8 GNB2 PC PROC LAMTOR3 MDH2 FLOT1 SBDS AIFM2 CRYL1 PMM2 GNG10 PDCD5 RAB11B COX5A HNRNPDL DDOST AK4 PSMC5 PCBD1 ALDH16A1 PPA1 COPE AHNAK2 ACTN1 UQCRB FXR1 RAB21 PDHA1 ACADM DNM2 AFM EPB41L2 SMS TOM1 HSPD1 PIR GDI2 GOT2 GFPT1 HDGF LMOD1 GC TXNDC5 KRT19 COL4A2 GYG2 PSME1 RNASE4 HSP90AB1 PSMB1 ATP5PF UFL1 AACS PGM5 RAB5C RAD23A TUBA1B COPA GPD1L UGGT1 RUVBL1 COL6A5 ENO1 PFN2 BSG HNRNPA1 DBI IMMT ARF3 SF3B1 ARPC5 ANXA6 SRSF6 AP2A1 RPLP1 MARCKS NAPG SLC16A1 FUS IGBP1 RPS27L VPS4B PNPO AUH EIF6 GATD3 COL6A6 PKM BST1 COPS5 PACSIN2 ORM1 TRIP10 RPL14 JUP COL4A1 RANBP1 PREP UBA1 COTL1 EFHD2 BLMH EIF4A3 PLXDC2 STAT3 ACAD8 PSMB5 RPS14 CSE1L SGCG NPR1 LAP3 ITGA1 DARS1 GALM MYO1B PPP2R5A TPT1 COX6B1 CYGB NID1 TPI1 DMD LAMC1 RPL24 PPP1R7 HMGB2 GDI1 ELAVL1 COPB2 DNAJA1 HIBCH SRPRB TWF1 PALM2AKAP2 TMBIM6 IMPA1 ATG3 ALDH1A1 CLTC SDCBP NDUFB10 ATP5PO REEP5 HSPA4 CCT5 RPS2 NIPSNAP2 CSTB COXFA4 RPL18 COPS4 PSMC2 DPT SOD3 VASP GRPEL1 GK GBE1 BLVRB CAPZA2 GOT1 AIP PABPC1 TPPP3 DYNC1LI2 IDH3G EMD BCKDHA SNX3 OSBP MIEN1 SERPINC1 POGLUT1 PICALM ATP1A1 SERPINB9 CAVIN3 GLIPR2 APOF DBN1 CNP CAPZA1 IFI30 VAPA GSTO1 TINAGL1 CLEC3B PLEC CBR3 ILF2 PLPBP PARP1 CMBL STRAP SAR1B GPT ACADL PZP TJP1 HDLBP NARS1 LRG1 IPO5 SNRPD2 RAB7A TST PYCR3 PDXK KYAT3 PPP2CB PECAM1 AFG3L2 CFH ERP29 CSAD ERLIN2 RDX EIF2S3 QSOX1 SSB DAG1 AKT2 SLC25A4 NAPRT NIBAN2 COL14A1 TMX1 IPO7 PHGDH RPL23A VDAC2 GPX1 AKR1C4 SDHC ALDH7A1 RPL11 SEPTIN8 CYB5B RBKS SND1 LIPE CD59 PDCD6IP EIF4A1 SEPTIN2 SPR KTN1 PFKP TMX3 TUBB6 NDUFS3 GMDS ACO1 DYSF RER1 UQCRC1 SLC2A4 PITHD1 LSM2 SHMT2 NAP1L1 FDPS S100A16 DCXR SFXN3 DDX6 AOX1 CFI EPRS1 PA2G4 TPD52L2 ATP6V1B2 SDHB PSMC1 SLC25A6 ANXA4 UBE2L3 RPS8 GPD2 RHOA FBLN1 PSMA5 RAB5A NDUFB11 PCBP2 VBP1 SPTB CDH13 TMED10 TMEM245 NDUFAB1 CRYM COMT CHMP4B PTGFRN APOA2 STT3B ROCK2 FIS1 PPIA PGM3 SCCPDH CRYAB MATR3 HPX UMPS RPL13 HNRNPH3 MAPRE1 MFAP4 USP5 HRAS VWA1 LAMP2 PEX19 HNRNPF DYNC1H1 ADRM1 PHB1 PCOLCE COPB1 ILF3 PROS1 FKBP11 LRPAP1 SNX6 CCT8 CLTB RAP1A DAD1 TBCD CAB39 RDH16 CCT7 TLN1 TPM1 S100A10 PSMD5 ADD1 PSMD13 ZYX DYNLRB1 ECHDC3 ATP5MF NAXD TWF2 SERPINH1 RCN3 COPZ2 LAMA4 SRP68 CRIP2 AIFM1 PSMC3 UTRN DDX39B TNS1 MANF C2 PSMD8 SEPTIN11 EIF4G1 LRP1 TTC38 TALDO1 DDX1 RRBP1 PRKAR2A NUDT5 EMILIN1 DEK PDLIM7 PARK7 UBE2V1 COPS3 CAPN1 AZGP1 HK2 HRG PSMA6 KPNA4 SKP1 IVD PDLIM5 PTBP1 FKBP8 S100A12 MMRN2 CCT6A DSTN RPL3 SNX12 JAK1 GNAI3 NPEPPS CRYZ RPS16 AKAP12 PSMD2 LDHA DCTN4 CALM2 MCAM ANK1 MRC2 ACLY VTA1 NID2 CD47 DCPS CCT2 CES1 DCTN2 RBM14 RCN1 ARPC4 TRA2B NAXE ANXA8 HNMT EPPK1 RPL34 RPSA EIF3E ADHFE1 PRKACA ARL1 APOC3 ECH1 SET PBXIP1 RBMX ALDH1A2 SIRT2 F13A1 CISD2 EEF1B2 MGST3 HLCS SRSF1 LMNA IQGAP1 BOLA2B CLU THRSP FBP2 ITGB1 CMPK1 RPL7 HBB AK2 GLRX VAMP3 GPD1 ACTA2 PLVAP TKFC ARPC5L HSP90AA1 CP SLC3A2 DHX9 SYNCRIP ITGA6 HSD11B1 YARS1 NDUFA8 APOH XPO5 MYO1C PARVA TPM3 HSPA8 HNRNPA3 CHMP3 TF RPL10A ARF4 PAFAH1B1 NEFM ATP5ME CAPG ARMC10 S100A14 PSMC4 COPS2 USO1 GRHPR CYFIP1 TXNL1 RDH11 MGAM C8A DNASE1L1 GORASP2 SQOR ADSL FERMT2 PSAT1 VDAC1 CSPG4 PSMB2 RPE ITGA7 GNB1 HSD17B10 ETFA RTN4 HNRNPM OSTF1 CFL1 PCCB PFKM HMGB1 HSPA9 RPS4X PSPH HNRNPK AMBP DUSP3 TECR TNXB DNAJB1 DDX17 SHMT1 CKAP4 PRKAR2B DLST FECH GLOD4 USP9X EHBP1 CRKL PON1 CLIC4 SELENBP1 ALDOC LNPK PLP2 CARHSP1 CPT2 RPRD1B UBXN4 LETM1 ACE RRAGD APRT HARS1 GNAQ CYP27A1 CRK HSPG2 MYH14 GALK2 DYNC1I2 ACAT1 SSR4 PSMD4 HIBADH CNPY2 SH3BGRL TES PDCD6 GIMAP4 STX12 YKT6 HPRT1 MGLL PI4KA DDO LIMCH1 RPIA LSS SH3GLB2 CAPN2 PDIA6 SERPINA7 ALDH1L2 ANO10 NDUFV1 IDH3A FGGY ITIH2 RTRAF ALDH3A2 GSTZ1 ITGAV TMED1 SLC25A11 CHP1 NDRG1 CNN2 SERPINF1 COPS7A P4HA1 MYH11 SLC25A1 EIF3L ALOX15 CNBP GNAS RPS5 PPP1CA CA3 PRDX6 GNAI2 TTLL12 PPP2R2A PLIN1 ASAH1 RPL38 KIF5B PALLD TXNDC17 EIF2S1 ATP5F1B HSPA6 MMUT VPS26A RTN3 TGM2 CNDP2 NDUFS1 TMOD3 ALDOA PLXNB2 CUL2 PRDX2 SEPTIN9 BDH2 RPS17 RPL6 ADIPOQ AK3 AGPAT1 TNPO1 SRSF3 EIF3K PDIA3 ACOT9 MTPN MAPK3 NHERF2 NQO2 EPHX1 FNTA MPI TOMM70 UGP2 HNRNPD COPS6 DMTN PCBP1 GLG1 MRC1 ADPRS SNCG MYH9 RPLP0 C5 AHNAK ACADS ACOT6 IDH2 UBE2K ETFB HP CD276 SPTA1 HSD17B4 MYL6 PLSCR3 PSMD9 KARS1 HSPA5 NSFL1C ENPP1 MFAP5 SORD BCAM FKBP9 IDH1 PON3 PCMT1 GOLIM4 FGB EIF3A ATP5F1C ABHD14B RHEB CDH5 GNA11 MYLK ADH5 APIP COX5B RARS1 FITM2 RPS9 KANK2 CORO1B ECHS1 HNRNPAB DHRS1 ILK LPIN1 SPARC PRAF2 MGST1 STOM FETUB SERPIND1 SLC4A1 HNRNPC NXN PECR RNF114 ARPC3 MDH1 LANCL2 DDX3X FKBP3 RPL4 FAAH STAT1 FLNB

Column: Table_1.XLSX-Suppl_table_6-Unnamed_2
Caption: and WT (n = 5) animals as used for proteomics experiments (Supplementary Tables 10, **11**)  Transcriptome analysis of MIDY vs. WT pig subcutaneous adipose tissue  Click here for additional data file
Genes (1539): SLC4A1 ATL3 GPT BLMH AEBP1 COPS3 GNPNAT1 FLOT2 SRPRB ISOC1 AP2S1 RDH16 ACAA2 SLC25A4 SRSF1 CA4 HDAC10 YKT6 TUBB6 LXN AK4 YWHAZ DES MTCH2 ACE PFDN5 OAT BCAM ARL1 PSMD6 ATP5F1D SLC1A5 RPS26 ASAH1 NEK9 RPL23 PEA15 RNF114 PLIN4 LGMN HSD11B1 CTNNA1 EML2 SYPL1 ANXA4 CYP27A1 ACE2 RPS17 TTLL12 PGM1 RPS19 C1QBP VDAC3 RPS12 NHLRC2 PSMC2 TECR SLC25A6 PSMD12 SLC25A10 PGRMC2 PSMA6 CDC37 DDX39B C9 FAAH HSPA5 DIABLO FASN SLC44A2 RPL27 CDH5 SORBS2 PSMD3 BSG PCBD1 GPX1 ALDH16A1 BDH2 BPNT1 GNA13 ECHDC2 PAFAH1B2 DNAJB2 SERPINF1 GOT2 SPARC CNN1 KPNA4 ITGAV CD14 TNS1 ATIC ACSS2 PPIB OPTN SCP2 PLS3 ETFB GLOD4 RRAGD FKBP4 ETHE1 CORO1B PDIA3 ERGIC1 GPC6 ATG3 TTC38 LAMB1 FBLN5 CDC42 COPS5 PLEC ACP1 ANPEP PDCD6IP DLD AZGP1 COL6A3 FSTL1 DYNC1I2 TWF2 EIF6 EEF1D ENO1 TOMM70 MYL9 CAMK2G AOX1 CCT2 HSP90AA1 RPS3A SLC25A5 ASPN SRP68 GDI2 ANK1 PSMA7 CPT2 CALD1 NDUFS6 DNAJA2 SLC25A3 ARL6IP5 MCCC1 SNRPD3 TGFBI LPCAT3 ATP2B4 COL4A1 NDUFC2 GNG11 AHSG MAT2B COL15A1 PBXIP1 CSPG4 OSBP PRNP TKT DYNC1LI2 LIN7C ACTB PEX19 BZW1 SOD1 RPS27A EIF3K RPL38 PM20D1 JAK1 HDLBP SSBP1 PSMB5 OSTF1 PODXL VWA1 TPM1 CD5L PALM2AKAP2 PCBP1 COPG1 KLC1 MESD CFL2 PRAF2 LDHD EEF2 SNX6 YWHAB CBR3 PSMD7 AIFM2 RENBP UBA1 TMED9 RRBP1 LDHB GMFB PPP1R1B TXNDC12 GALT RPS14 EIF3L GPD1 HSPA9 NARS1 TUBA4A NME2 TMEM109 CNPY4 FMOD SERPINA7 ERLIN2 ASPA SNTB2 LDHA PAFAH1B1 COX5A UAP1 NDUFA13 RUVBL1 PSMC4 STT3A RAB11B ACSL1 LRRC57 PSMB2 UBE2L3 PTGR3 VAPA PTRH2 LMNB1 SNX5 AARS1 UFL1 MYO1C EIF3E TMED7 UBE2I APRT COPS6 PSPH MLEC GYS1 PRKACA LRPAP1 PPM1F SH3GLB2 CANX SIRT2 RPSA FNTA FCN2 IQGAP1 CNDP2 GNB4 RAB1B OTUB1 AIFM1 RPL18A DHRS1 ACADM LPIN1 ECM1 RYR1 HIBADH CNP FLII RPL22 PNP RPL23A C1QB TMEM33 MVP PPP2R1A CAPNS1 PDLIM7 GALK1 ILK UQCRB TPPP3 SRSF3 ECHS1 ACTN1 TSG101 YWHAH MYO6 DPYSL3 MYH14 XPO1 HADHA ADI1 CNN2 SLC25A24 COL12A1 OPA1 PTPN11 TMEM205 RPRD1B HRAS RPL17 ACTN4 CRYL1 PRKAR2A SLC25A13 CYB5A ATP6V1A ILF2 RDH11 CHMP4B SYNM C1QA DCN AFG3L2 AKR1B1 RAC1 FKBP1A NRP1 UGDH PGK1 LMAN2 LSS LPP UQCRC1 LASP1 H1-5 ATP5MF FABP3 SMYD5 CCDC69 RUVBL2 TMEM120B RPL9 IPO7 TXNDC5 NQO1 SRI SYNGR2 ATP5PF PLEKHO2 RER1 ATP5F1C S100B PYGL ARL8A TRIM25 NNT SARS1 GLRX CRK ACTL6A LAMTOR3 PNPLA2 MYADM EIF5 PPP2CB S100A11 DDX17 CSRP1 IDH3A STAT1 CCT4 SLC25A11 MAPRE1 NME1 C5 STX12 CALU CAPN2 GK SH3GLB1 FUS BLVRB RPIA TMSB4X ACTR2 AK2 P4HA1 DLST NUTF2 DDAH2 DNAH5 VAPB HNRNPA3 TOLLIP C2 TAGLN PON2 YWHAQ VCP PDHB ARHGDIA ZYX HSPD1 OXSR1 FN1 SF3B3 PDHX WDR1 FERMT2 LRP1 COX5B ESYT2 GLIPR2 XPNPEP1 LAMA4 IPO5 LTF TMED10 HEBP1 PDHA1 DDO COL4A2 FGG ME1 RAB14 TXN MGAM LGALS1 THY1 RCN2 PTGR2 ECHDC3 RDX PDCD5 PC PSMA2 QDPR SHMT1 BCAT2 FGA PRPS2 KNG1 SEC31A CAST HMGB2 HNMT MAL2 TXNRD1 MECP2 PLCD1 PLXDC2 NUDT5 NQO2 EPB41 SELENBP1 LARS1 DNAJB1 G6PD C4BPA NHERF2 KANK2 RALA COPB1 FDPS CA2 CD58 SERPINB9 RPL6 GYS2 SNX2 C3 COPS4 ALOX15 GNAS CUL2 CAP1 ALDH2 FBP1 HMGB1 PDCD6 ATP6V1B2 CMTM6 GC HNRNPM ARHGAP1 PDIA6 EIF5A CCT8 CTSB AHNAK2 GABARAP RRAS2 CYP4V2 PSMA1 TKFC TUBB4B CLTA NAPA GRHPR ECHDC1 PITPNB MAT2A NDUFB9 AFM NDUFS5 PSMD9 COPE RAB6A SERPINB1 CES1 PSME1 FABP5 EPPK1 CCDC22 EHD4 PDLIM5 UGP2 DBNL FARSB FKBP3 PGM5 DNAJA1 BCAP31 HIP1 PCBP2 CFH PTGES3 RPL34 LZIC ABHD14B LTA4H TXNDC17 DUSP3 SH3BGRL3 ALDH9A1 STRAP GNAI3 DPT SCRN3 PPP1CB SSR4 TPP1 DCPS COX4I1 FLNC SNX1 UBXN4 LPL HSD17B4 HK2 ANXA1 C4A GORASP2 PSMA4 RPS20 MAP4 VBP1 A1BG SEPTIN2 DDOST POSTN DGAT2 EIF4G1 MYH9 RCN3 SACM1L ITIH4 YBX1 MMUT CZIB ACTR3 KPNA3 ECI1 NUMA1 KLKB1 CAMK2D SND1 PRDX1 GPC1 PGM2 PSMD14 PGAM1 RPS4X DARS1 EZR PARP1 PRPS1 ADHFE1 HPRT1 ACY1 MYO1B SERPINA6 L3HYPDH HDHD2 CSE1L STOM PRKCSH LONP1 GPS1 VTA1 UBE2M CKAP4 QSOX1 MYL6 LAMA5 LCP1 TBCD PEPD CSAD ECH1 RPLP1 CAPG ADD1 TNXB NPEPPS GDI1 RPL24 HINT1 REEP5 ALB RPS5 LAMB2 RBPMS NDRG2 BASP1 PCOLCE RPL10 C1QC PAK2 FKBP11 EIF3F MTPN AACS ESYT1 CRYAB MAN2B1 PTGFRN PHGDH CORO1A SEPTIN8 GNB2 HYOU1 ARPC4 ETFA NIPSNAP2 ESD DDX19A AGT RPS6 PFKP ERO1A HSPA6 PGM3 FLNA COL18A1 IDH1 WRN STXBP3 COTL1 HSD17B8 VDAC2 HSPA2 FIS1 ARPC1B OGN CA1 AP2B1 SOD2 COX6C FBP2 QARS1 COMT MIEN1 D2HGDH ELAVL1 F13A1 TAGLN2 RPL12 PKM VARS1 PTER STIP1 SEC23A DYNLRB1 USP5 RPL19 PSMD13 DERL1 ARL6IP1 NDUFS1 H6PD ALDH3A2 PROC RHOA SNRPA SDHB UTRN ANXA8 GSTK1 CAV2 OGDH RAP2B CTSC OXCT1 BGN C8A NUCLEOLIN LAMTOR1 RPL13A MGLL ITIH5 PSMC5 HYI ABHD10 CTTN NIBAN1 ISOC2 ATP6V1G1 NIBAN2 RNASE4 APOA2 VWF APOE ACADS EMILIN1 SHMT2 GLUD1 GATD3 ARPC2 DPYSL2 ALDOC CRKL SOD3 RTN4 PYCR3 PTGR1 HSPA12B PON3 PZP GFPT1 MANF MAPK1 DBN1 PDLIM1 ITIH2 VPS26A AP2A2 ERH SNTB1 PTPA RPL3 CKB PRDX3 COL6A2 SCAMP2 ACADSB PRPF19 LRPPRC YWHAE GPX3 SKP1 CYC1 PALM RPE DDX1 PRKAR1A AMBP HSPA12A ASRGL1 PURB PSMD2 SMS HPX GNPDA2 COQ8A EHHADH BPHL CTNND1 GAPDH AK3 NPEPL1 BIN1 PSMC6 GET3 FOLR2 MATR3 DCXR AKR7A2 RPS16 KCTD12 DCAF8 SUCLG1 SERPINH1 TUFM RTCA BCKDHB RPS27L KIF5B EFHD2 COPS8 GNAI1 APOA4 ACSS3 PARK7 COPS2 SSB ITGA6 HNRNPAB TRAPPC3 CA3 PPIA EIF4A2 APOH C8G GARS1 RPN2 PFKL PRXL2A MAPRE2 PLVAP WARS1 CAB39 GBE1 CNPY2 TMBIM6 PXN THOP1 CUL3 TXNL1 PXDN MDH2 S100A6 RPL14 AP2A1 LHPP AK1 VPS4B S100A13 SH3BGRL DAD1 RTRAF PTMA CYB5B CD81 PSMD5 CCT6A SORD RPS11 PA2G4 P4HB EIF3A GLRX3 MDH1 UQCR10 PABPC1 TF S100A10 DCTN2 RAB5A PSMC3 HDGF DDX3X NDUFA10 TPM3 PI16 ANXA5 KRT19 MYH10 PPA1 TNPO1 ALDOA RAD23B MARCKS NIT2 RETSAT TLN1 VPS35 MAP2K2 UBQLN2 HSPBP1 USP14 NDUFAB1 CPNE3 NAALAD2 RAB18 GLG1 NID2 FKBP5 LAMP2 LMOD1 ROCK2 RAB2A SYNCRIP SPTBN1 CHID1 NDUFS3 MMRN2 APOB DLAT ARPC1A RPL4 EEF1B2 GANAB ACAA1 TPT1 DIAPH1 AIMP1 ANXA2 FH NSFL1C HADH EIF3J PFN2 PRELP COMMD10 USO1 HACD3 ALDH1L1 LETM1 CFI HSPB1 HLCS HSD17B12 S100A12 HNRNPK PSMD4 COPS7A TST RPL30 GSR KYAT3 SORBS1 MFAP4 HSPA8 PSMC1 CTSD CORO1C COX6B1 H1-2 PSMB6 PHB2 RBBP4 LRRN4CL PPCS AHCY PROS1 APEX1 DSTN CAND1 DHDH LNPK SUCLA2 SDHA KRT18 GNAQ FLOT1 CLIC1 SERPINA1 YWHAG AHNAK SLC16A1 HSPG2 SERPINC1 F2 DYSF ALDH1A3 VKORC1L1 APMAP PI4KA STAT3 GLUL NUCB1 MCCC2 CYGB PPP1CA SERBP1 OLA1 PREP RPS25 RGCC GYG2 CDH13 PLPBP SRSF7 FITM2 EPB41L3 ENOSF1 UBE2K CCT7 BOLA2B HNRNPD CLIC2 PCMT1 MPC2 FGB SUGT1 DBI PGLS CMPK1 SLC2A4 PTBP1 RBP4 AUH ACTA2 RANBP1 DNM2 SPTA1 RPL26L1 GNAI2 ELOB FUCA2 ATP5F1B MRI1 GNG7 SMTN THRSP RCN1 PRDX2 IVD RSU1 ACTR1A RAP1A SAR1B SF3B1 NPTN HSPE1 SPTB ARL3 CUTA EPB41L2 TRIP10 TPI1 DMD RPL27A NAGK RPN1 LAMP1 MGST1 CFL1 EHD2 ALDH1L2 GRPEL1 SCCPDH SCFD1 RPS10 PALMD CLEC3B APPL1 AGPAT1 UQCRC2 RARS1 ALDH6A1 RPS18 SPCS3 COPZ2 GNPDA1 GLO1 RTCB MSN PSMB3 ATP5PO TMX1 IMMT SRSF6 ACOT6 NPLOC4 PPID SERPINF2 CAV1 GSTO1 PPP3CB GNB1 CPB2 PITHD1 SFXN3 MCAM FBLN1 OLFML3 SEC61A1 CRYM CP RPL11 DBT NID1 NPM1 PHB1 ERBIN APOC3 PECR ACOT9 SAR1A SLC25A1 NDUFA9 HK1 ATOX1 PSAT1 UGGT1 VTN ACACA HSPA4 S100A1 IMPA1 SEPTIN7 PSME2 ALDH1A1 S100A16 LIMS1 PLSCR3 ADRM1 TIMM13 PEBP1 UNC45A C7 ST13 DPP7 HNRNPR PPP2R2A FETUB GSTZ1 AKR1A1 EPHX2 PFKM PRDX6 ACADL RRAS GGT5 CAPZB SUCLG2 NFU1 RAB29 PAFAH1B3 PSMB1 TBCA HRG ALAD BCKDHA CD276 COPA CRLF3 INPP1 SLC25A22 RAB7A NAPG ILF3 ANXA11 DNPEP GMDS PDK1 STK39 CD109 RAN CDS2 LSM2 TRARG1 MACROH2A1 DEK CAVIN2 FHL1 NPR1 SERPING1 ATG7 ANP32A SNRPN ACAT2 RNH1 COPB2 ASL IDH2 PGD FECH AP2M1 EIF4A1 HARS1 CYP20A1 RABEP1 GUK1 PIP4K2A SNRPD2 ATP6V1C1 SDHC EEF1G FBN1 CLTB HSDL2 MST1 HP ATL2 EPHX1 NDUFB10 RPL5 NDRG1 GMPPB UFM1 CLU ATP5MK PSAP TTR PLG GYG1 EEF1A1 GALM CTNNB1 RPS13 OLFML1 MFAP5 PCCB GIMAP4 MTAP CHP1 EHD1 PSMA5 DYNC1H1 EFTUD2 PBLD APOF RDH5 GPX4 ADIRF ARCN1 SQOR VIM HNRNPA2B1 AKAP12 MYLK ADH5 FABP4 RACK1 ABHD5 TPM4 HSD17B10 FARSA DHX9 PYGM HP1BP3 TMEM120A MYH11 ADD3 GBP1 CALM2 PURA ATP1A1 CACNA2D1 PSMD1 DNASE1L1 DCTN1 CRYZ FBLN2 RAP1B ALDH4A1 TFRC AKT2 PSMD11 TINAGL1 HSP90B1 FXR1 MGST3 KHSRP PAICS CCT3 MRC2 LYPLA1 TRA2B CA5B CD47 EPRS1 LNPEP CISD2 IDH3G AKAP9 DPM1 RPS9 PSMA3 NAMPT STBD1 ARPC5 DYNLL2 SEPTIN11 PRDX4 HNRNPA1 GMPPA POR ACSF2 NDUFA8 ADIPOQ RPL18 ATP5MG CLTC NDUFV1 HIBCH PMPCB AIP SGTA PRDX5 TSN NDUFV3 ETFDH TFG SEC13 NDUFV2 RBKS UBE2V1 FSCN1 CLIC5 TCP1 TGM2 ERP29 ABI3BP RPL7A SDR16C5 ITGA7 RBMX FLNB C1S JCHAIN FAM114A1 ANXA7 RPL35 PCCA SNCG SFPQ COL6A6 SLMAP RAB21 BANF1 SETD7 CHCHD3 PMM2 ITGA1 SERPIND1 LRRC59 CDK5RAP3 SF1 GSS TGFB1I1 AKR1C4 PSMD8 BST1 ANXA6 VASP KPNB1 TUBB SFXN1 ITIH1 STAT5B PDIA4 CAPZA1 LIPE RPS23 TLN2 NDUFA2 TOM1 FAH F9 CFB ACLY COL1A1 KARS1 RPL15 ITGB1 EMD RHOG PLP2 ATP2A2 FKBP2 LMNA CALR SPTAN1 PPP2R5A ADSL GPD1L SBDS TMOD3 TPD52L2 DDB1 RPS8 UEVLD RAB5B CARHSP1 IST1 KRT8 TPD52 EHBP1 SPR LAP3 HSD17B14 TMEM245 NAXE CMBL ATP5F1A RAB8A RPS7 SCARB2 RPS3 CNN3 ASPH HACL2 NDUFA6 UMPS RPLP2 DCTN4 SULT1A3 SGCD TTN PIR ALDH7A1 FKBP8 HINT2 TMX3 GOT1 TARDBP PRKAR2B RPL10A MYOF PNPO PACSIN2 VCL TMEM43 DHRS7 UCHL1 GRB2 EFEMP1 PDXK ARF4 EIF2S1 DHRS4 PTGIS CD46 PCYOX1 GNG10 ERP44 ATP6V1F ATP1B3 NAP1L1 NDUFB4 NAPRT ACAD8 NDUFS2 ARHGDIB NDUFA5 TJP1 ACO2 CD59 RPL7 HBB TMPO SET ATP5PB SDCBP UBE2N EIF2S3 CAPZA2 PON1 HADHB SNX3 RIDA HSPB6 PALLD SEPTIN9 DAG1 RTN3 ENOPH1 PAPLN COMMD3 HAGH THNSL2 GNA11 TALDO1 PGRMC1 RAB5C MTHFD1 CYBRD1 MAOA MAPK3 LRG1 DECR1 RPLP0 ATP5ME ACOX1 NAP1L4 AP1B1 CCT5 VDAC1 PRKG1 FMO1 PPP1R7 RPL31 GPD2 HSP90AB1 COL6A5 CBR4 STT3B CAVIN3 PECAM1 ARPC3 CRIP2 NUDT9 CLIC4 RAB10 CACYBP ACO1 RHEB CS ACADVL LANCL1 A2M ARF3 NDUFB11 LANCL2 CYFIP1 COL14A1 RPS2 RBM14 GALK2 VPS29 ALDH5A1 APOA1 LGALS3 HNRNPC VAT1 NAXD PICALM PLIN1 CAT APEH CD36 PARVA CAVIN1 XPO5 KTN1 TUBA1B HNRNPF NXN CSTB RPL13 ARMC10 HNRNPH1 TBCE VAMP3 LAMC1 ORM1 ATP5PD ACAT1 HNRNPL SKIC8 CAPN1 ALDH1A2
